Gene lists read by software from the paper's tables and supplementary files (Rummagene). Names were converted to human gene symbols, whatever the organism studied; row order is not kept.

Genes (12): ADAM19, CDA, DDB2, DROSHA, EGFR, KLF4, P2RX6, PERP, PTEN, SOX4, SPI1, USP48
Column: CPR-55-e13168.nxml--Regulator
Caption: In recent decades, increasing investigations have shown that METTL**1**  METTL14 acts as anti‐oncogene and oncogene in human cancersSOX4miR‐375lncRNA XISTKLF4PHLPP2; mTORC2Wnt and PI3K signalsLINC01320PTENADAM19miR‐126USP48EGFRP2RX6OIP5‐AS1Caspase‐3DDB2SPI1PML‐PARαCXCR4; CYP1B1DROSHAPERPCDALNCAROD

Paper: PMC8780950
